Paper: PMC12064649 (part 3 of 3)
Source: Rummagene, which extracts columns of genes from supplementary tables. Genes are given as human symbols even where the study used another organism, and not in the table's order.

Column: 41467_2025_59627_MOESM6_ESM.xlsx-Supp_Data_2d_prey_file-Gene_symbol
Genes (1863): A1BG A2M A2ML1 AAAS AAR2 AARS1 AASDHPPT ABCB10 ABCC1 ABCD3 ABCE1 ABCF2 ABCF3 ABHD14B ABLIM1 ACAA1 ACACA ACAD9 ACADVL ACAP2 ACAT1 ACLY ACOT7 ACOT8 ACOT9 ACSL1 ACSL3 ACSM3 ACTB ACTBL2 ACTC1 ACTL6A ACTN1 ACTN4 ACTR1A ACTR2 ACTR3 ADAM10 ADAR ADH5 ADSL ADSS2 AFG2A AFG3L2 AFM AGK AGL AGPAT1 AGPS AHCY AHNAK AHNAK2 AHSA1 AIFM1 AIMP1 AIMP2 AIP AK1 AK2 AKAP7 AKR1A1 AKR1B1 AKR1C3 AKT1 AKT2 ALB ALDH18A1 ALDH1A1 ALDH1B1 ALDH3A2 ALDH7A1 ALDH9A1 ALDOA ALDOC ALG1 ALG10 ALG3 ALG6 ALOX12B ALYREF ANP32B ANP32E ANXA1 ANXA11 ANXA2 ANXA3 ANXA4 ANXA5 ANXA6 ANXA7 AP1B1 AP1G1 AP1M1 AP1S1 AP1S2 AP2A1 AP2A2 AP2B1 AP2M1 AP2S1 AP3B1 AP3D1 AP3M1 AP3S1 AP3S2 AP4S1 APEH APEX1 API5 APIP APMAP APOA1 APOD APOE APOOL APRT ARCN1 ARF3 ARF4 ARF5 ARF6 ARFGEF1 ARHGAP1 ARHGAP21 ARHGAP23 ARHGDIA ARL1 ARL2 ARL6IP5 ARL8A ARMC8 ARPC1A ARPC2 ARPC3 ARPC4 ARPC5L ASAH1 ASPH ASPRV1 ASS1 ATAD3B ATG9A ATIC ATL3 ATP13A1 ATP1A1 ATP1B1 ATP1B3 ATP2A2 ATP2B1 ATP5F1A ATP5F1B ATP5F1C ATP5F1D ATP5MF ATP5PB ATP5PD ATP5PO ATP6AP1 ATP6V0A1 ATP6V0A2 ATP6V0C ATP6V0D1 ATP6V1A ATP6V1B2 ATP6V1D ATP6V1E1 ATP6V1H ATP9A ATRIP ATXN10 AUP1 AXL AZGP1 B3GALT6 B3GAT3 BAG2 BAIAP2 BCAP31 BCAT1 BCCIP BID BKGD BLM BLMH BLOC1S2 BLVRA BLVRB BNC2 BOLA2 BPIFA1 BSG BTN1A1 BUB3 BYSL BZW1 BZW2 C1QBP C2CD2 C3 C4A C9orf72 CAB39 CACYBP CAD CALD1 CALM3 CALML3 CALR CALU CAMSAP3 CAND1 CANX CAP1 CAP2 CAPG CAPN1 CAPN2 CAPNS1 CAPZA1 CAPZA2 CAPZB CARMIL1 CARS1 CASP6 CAT CAV1 CAV2 CAVIN1 CAVIN2 CBR1 CBS CBX1 CBX3 CCAR1 CCAR2 CCDC124 CCDC47 CCDC88A CCT2 CCT3 CCT4 CCT5 CCT6A CCT7 CCT8 CD151 CD44 CD47 CD59 CD63 CDC37 CDC42 CDC42BPB CDC5L CDIPT CDK1 CDK2 CDK5 CDK5RAP3 CDK6 CEBPZ CENPV CEP44 CEP70 CERS2 CFB CFL1 CFL2 CHD5 CHEK1 CHORDC1 CHP1 CIAO1 CIAO2B CKAP4 CKAP5 CKB CKMT1A CLCC1 CLCN7 CLIC1 CLIC4 CLIP1 CLNS1A CLPTM1 CLPTM1L CLPX CLTA CLTC CLU CMBL CMPK1 CNBP CNDP2 CNIH4 CNOT1 CNP CNPY2 COASY COL12A1 COL1A1 COL6A1 COL6A3 COLGALT1 COMMD2 COMT COPA COPB1 COPB2 COPE COPG1 COPG2 COPRS COQ5 CORO1B CORO1C COTL1 COX4I1 COX7A2 CPA4 CPNE1 CPNE3 CPSF1 CPSF3 CPVL CRABP2 CRBN CRIP2 CRTAP CS CSDE1 CSE1L CSK CSNK1A1 CSNK2A1 CSRP1 CST6 CSTB CTNND1 CTPS1 CTPS2 CTSB CTSC CTSV CTTN CUL4A CUTA CYB5B CYB5R3 CYC1 CYCS CYFIP1 CYP1B1 CYRIB DAP3 DARS1 DBI DBN1 DCD DCDC2 DCTN1 DCXR DDB1 DDOST DDT DDX1 DDX17 DDX18 DDX19A DDX21 DDX24 DDX27 DDX28 DDX39A DDX39B DDX3X DDX42 DDX47 DDX49 DDX5 DDX50 DDX52 DDX6 DDX60 DECR1 DECR2 DEK DENND4C DENR DERL1 DHCR24 DHFR DHRS2 DHRS7B DHX15 DHX30 DHX38 DHX40 DHX57 DHX9 DIAPH1 DIMT1 DIS3 DLAT DLD DLST DNAAF5 DNAJA1 DNAJA2 DNAJA3 DNAJB1 DNAJB11 DNAJB6 DNAJC10 DNAJC11 DNAJC13 DNAJC19 DNAJC7 DNM1L DNM2 DOCK4 DOCK9 DOLK DPF2 DPM1 DPP7 DPY19L1 DPYSL2 DPYSL3 DRAP1 DRG1 DSTN DTD1 DTX3L DUT DYM DYNC1H1 DYNC1LI1 DYNC1LI2 DYNLL1 EARS2 ECH1 ECHDC1 ECHS1 ECM1 ECPAS EDC4 EEA1 EEF1A1 EEF1B2 EEF1D EEF1E1 EEF1G EEF2 EEFSEC EFHD2 EFL1 EFR3A EFTUD2 EGFR EHBP1 EHD1 EHD2 EHD4 EIF1AY EIF2AK2 EIF2AK3 EIF2AK4 EIF2B1 EIF2S1 EIF2S2 EIF2S3 EIF3A EIF3B EIF3CL EIF3D EIF3E EIF3F EIF3G EIF3H EIF3I EIF3L EIF3M EIF4A1 EIF4A2 EIF4A3 EIF4B EIF4G1 EIF4G2 EIF4H EIF5 EIF5A EIF6 ELAVL1 ELMO1 ELMO2 ELOC EMC3 EMD ENO1 ENOPH1 ENTPD5 EPB41L1 EPB41L2 EPB41L4B EPB41L5 EPPK1 EPRS1 EPS8L2 ERAP1 ERAP2 ERBB2 ERCC2 ERGIC2 ERGIC3 ERI1 ERLIN2 ERO1A ERP29 ERVK3-1 ESYT1 ESYT2 ETF1 ETFA EVPL EXOC2 EXOC4 EXOSC7 EZR FABP3 FABP5 FAF2 FAM120A FANCI FAR1 FARP1 FARSA FARSB FASN FASTKD2 FAT3 FAU FBL FDPS FEN1 FGB FGF2 FGG FH FKBP10 FKBP1A FKBP4 FLII FLNA FLNB FLNC FLOT1 FLOT2 FMNL2 FN1 FOXRED1 FSCN1 FSIP2 FTH1 FTL FTSJ3 FUBP1 FUS FXR1 FYTTD1 G3BP1 G6PC3 G6PD GALK1 GALNT2 GANAB GAPDH GAPVD1 GARS1 GART GATD1 GBA1 GC GCLM GCN1 GDI2 GDPD3 GET3 GFPT1 GGCT GGH GIPC1 GLO1 GLRX3 GLS GLUD1 GLUL GM2A GMPPA GMPS GNAI2 GNAI3 GNAS GNB1 GNL1 GNL3 GNPDA1 GOLT1B GOT1 GOT2 GPC4 GPD2 GPI GPT GPX4 GPX8 GRB2 GRHPR GRWD1 GSDME GSK3A GSK3B GSN GSR GSS GSTK1 GSTM3 GSTO1 GSTP1 GTF2H4 GTF2I GTF2IRD2 GTF3C1 GTF3C3 GTPBP4 GUF1 GULP1 H1-10 H1-3 H1-5 H2AC11 H2AZ1 H2BC11 H2BC12 H3C1 H4C1 HACD3 HACL2 HADHA HADHB HAL HARS1 HAT1 HAUS2 HAX1 HBA1 HBB HBD HCFC1 HDAC2 HDGF HEATR1 HEBP1 HEBP2 HERC5 HEXB HIBADH HINT1 HINT2 HIP1R HK1 HK2 HKDC1 HLA-A HLA-C HLTF HM13 HMGA1 HMGB1 HMOX1 HNRNPA0 HNRNPA1 HNRNPA2B1 HNRNPA3 HNRNPAB HNRNPC HNRNPD HNRNPDL HNRNPF HNRNPH1 HNRNPH2 HNRNPH3 HNRNPK HNRNPL HNRNPM HNRNPR HNRNPU HNRNPUL1 HNRNPUL2 HP HP1BP3 HPRT1 HPS6 HPX HSD17B10 HSD17B12 HSD17B4 HSDL2 HSP90AA1 HSP90AB1 HSP90B1 HSPA14 HSPA1B HSPA4 HSPA5 HSPA8 HSPA9 HSPB1 HSPBP1 HSPD1 HSPE1 HSPH1 HUNK HUWE1 HYOU1 IARS1 IARS2 ICMT IDE IDH1 IDH2 IDI1 IFIT5 IFITM3 IFRD2 IGF2BP2 IGF2BP3 IGFBP2 IL18 IL1RN IL36G ILF2 ILF3 ILK IMMT IMPA2 IMPDH2 INTS11 INTS4 IPO4 IPO5 IPO7 IPO8 IPO9 IQGAP1 IRAK1 ITGA3 ITGA6 ITGB1 ITIH1 ITIH2 ITPA ITPR3 IVNS1ABP JAK1 JCHAIN KARS1 KATNA1 KATNBL1 KDELR1 KDSR KHDRBS1 KHSRP KIF11 KIF13B KIF18B KIF22 KIF2A KIF5B KLC1 KLC2 KLK10 KNTC1 KPLCE KPNA1 KPNA2 KPNA4 KPNB1 KRT4 KTN1 L2HGDH LAMB1 LAMC1 LAMP1 LAMP2 LAMTOR1 LAMTOR3 LAMTOR5 LANCL1 LAP3 LARP4 LARS1 LASP1 LBR LCLAT1 LCN2 LDHA LDHB LGALS1 LGALS3 LGALS3BP LIG3 LMAN1 LMAN2 LMF2 LMNA LMNB1 LMNB2 LNPEP LOC100653049 LOC122526780 LONP1 LONP2 LPCAT1 LRBA LRG1 LRPPRC LRRC40 LRRC47 LRRC59 LSM6 LSM7 LTA4H LTF LUC7L2 LYPLA1 LYZ M6PR MACF1 MAD2L1 MAGED2 MAIP1 MAL2 MANF MAP1B MAP1LC3C MAP2K1 MAP2K2 MAP2K3 MAP2K4 MAP3K7 MAP4 MAPK1 MAPK6 MARCKS MARS1 MAT2A MATR3 MBOAT7 MCCC1 MCCC2 MCM2 MCM3 MCM4 MCM5 MCM6 MCM7 MCMBP MCTS1 MCU MDH1 MDH2 MDK MDN1 MED23 MED24 MELK MEMO1 MET METAP1 MFN2 MGA MGAT1 MGST1 MGST2 MIF MLEC MMS19 MOB1B MOB2 MOGS MON2 MOV10 MPDU1 MRPL12 MRPL15 MRPL16 MRPL18 MRPL19 MRPL21 MRPL22 MRPL3 MRPL37 MRPL4 MRPL43 MRPL49 MRPL50 MRPS23 MRPS27 MRPS28 MRPS30 MRPS34 MRTO4 MSH2 MSH3 MSH6 MSN MT-ATP6 MT-CO2 MT1G MTA1 MTA2 MTAP MTERF3 MTFMT MTHFD1 MTHFD1L MTPAP MTPN MTREX MVP MYADM MYBBP1A MYH14 MYH9 MYL12B MYL6 MYO19 MYO1B MYO1C MYO1D MYOF NAA10 NAA15 NAA25 NACA NAE1 NAGK NAMPT NAP1L1 NAPA NAPRT NARS1 NASP NAT10 NBPF10 NCAPD2 NCAPG NCBP1 NCCRP1 NCEH1 NCKAP1 NCLN NDRG1 NDRG3 NDUFA12 NDUFA13 NDUFA5 NDUFA9 NDUFB5 NDUFS1 NDUFS2 NDUFS3 NDUFS7 NDUFV1 NDUFV2 NECAP2 NEDD4L NEDD8 NEK7 NEK9 NELFB NEMP1 NES NEU2 NIBAN1 NIBAN2 NIPSNAP1 NIT2 NLRX1 NMD3 NME1 NME2 NNMT NOC2L NOC3L NONO NOP56 NOP58 NPC1 NPEPPS NPLOC4 NPM1 NQO1 NSDHL NSF NSMCE1 NSUN2 NT5C2 NT5C3A NT5DC1 NTMT1 NTPCR NUB1 NUBP2 NUBPL NUCB2 NUCLEOLIN NUDCD2 NUDT2 NUDT21 NUDT4B NUDT5 NUMA1 NUP107 NUP133 NUP188 NUP205 NUP210 NUP88 NUP93 NUP98 NXF1 NXT1 NXT2 OAS3 OAT ODR4 OGDH OGT OLA1 OPA1 OSBPL10 OSBPL8 OSBPL9 OSTC OTUB1 OXSR1 P3H1 P4HB PA2G4 PABPC1 PABPC4 PACS1 PAFAH1B1 PAFAH1B2 PAFAH1B3 PAICS PAK2 PALLD PAM16 PANK4 PARD3 PARD6B PARK7 PARP1 PARP14 PARP4 PARP9 PARVA PC PCBP1 PCBP2 PCMT1 PCNA PCYOX1 PDAP1 PDCD11 PDCD6 PDCD6IP PDE12 PDGFA PDHA1 PDHB PDIA3 PDIA4 PDIA6 PDLIM5 PDLIM7 PDS5A PDXDC1 PDXK PEA15 PEBP1 PELO PEPD PES1 PEX11B PEX3 PFDN2 PFDN4 PFDN5 PFDN6 PFKFB2 PFKFB3 PFKL PFKP PFN1 PFN2 PGAM1 PGAM5 PGD PGK1 PGLS PGLYRP2 PGM1 PGM2 PGM3 PGRMC1 PGRMC2 PHB1 PHB2 PHF6 PHGDH PHKB PIGK PIGR PIK3R4 PIP PIP5K1C PIR PKM PKP3 PLBD1 PLBD2 PLCD3 PLD3 PLEC PLEKHA1 PLIN3 PLK1 PLOD1 PLOD2 PLP2 PLS3 PLSCR1 PML PNP PNPLA6 PNPO POF1B POLD1 POLDIP2 POLR2B POLRMT PON2 POR PPA1 PPIA PPIB PPIH PPL PPM1A PPM1B PPM1F PPME1 PPP1CA PPP1CC PPP1R14B PPP1R37 PPP1R7 PPP2CB PPP2R1A PPP2R2A PPP2R5D PPT1 PRCP PRDX1 PRDX2 PRDX3 PRDX4 PRDX5 PRDX6 PREP PRKAA1 PRKACA PRKACB PRKAG1 PRKAR1A PRKAR2A PRKAR2B PRKCD PRKCI PRKCSH PRKD2 PRKDC PRMT1 PRMT5 PRORP PRPF19 PRPF31 PRPF6 PRPF8 PRPS1 PRPS2 PRPSAP1 PRPSAP2 PRSS1 PRSS3 PSAP PSAPL1 PSAT1 PSMA1 PSMA2 PSMA3 PSMA4 PSMA5 PSMA6 PSMA7 PSMB1 PSMB2 PSMB3 PSMB4 PSMB5 PSMB7 PSMB8 PSMC1 PSMC2 PSMC3 PSMC4 PSMC5 PSMC6 PSMD1 PSMD10 PSMD11 PSMD13 PSMD14 PSMD2 PSMD3 PSMD4 PSMD5 PSMD6 PSMD7 PSMD8 PSMD9 PSME1 PSME3 PSPC1 PTBP1 PTBP3 PTDSS1 PTGES3 PTK7 PTMA PTPA PTPMT1 PTS PUF60 PURA PURB PUS1 PYCR3 PYGB PYGL PZP QARS1 QNG1 QPCTL QPRT QSOX1 QTRT2 RAB10 RAB13 RAB14 RAB18 RAB1A RAB1B RAB21 RAB29 RAB2A RAB32 RAB38 RAB3B RAB3D RAB3GAP2 RAB5A RAB5C RAB6A RAB7A RAB9A RABL2A RABL3 RAC1 RACK1 RAD21 RAD23B RAD50 RADIL RALA RALY RAN RANBP1 RANBP2 RANGAP1 RAP1B RARS1 RARS2 RASSF6 RBBP4 RBBP7 RBM10 RBM14 RBM3 RBM39 RBM5 RBM8A RBMX RCC1 RCC2 RCN1 RDX REEP5 RER1 REST RETREG2 RETREG3 RFC2 RFC4 RFC5 RHEB RHOC RHOF RHOG RHOT1 RHOT2 RIC8A RIN1 RING1 RIOK1 RIOX1 RIPK2 RNASE7 RNF17 RNF213 RNGTT RNH1 RNPEP RNPS1 RO60 ROCK1 RPA1 RPL10 RPL10A RPL11 RPL12 RPL13 RPL13A RPL14 RPL15 RPL17 RPL18 RPL18A RPL19 RPL21 RPL22 RPL23 RPL23A RPL24 RPL26 RPL27 RPL27A RPL28 RPL29 RPL3 RPL30 RPL31 RPL32 RPL34 RPL35 RPL35A RPL36 RPL36AL RPL37A RPL38 RPL4 RPL5 RPL6 RPL7 RPL7A RPL7L1 RPL8 RPL9 RPLP0 RPLP1 RPLP2 RPN1 RPN2 RPRD1B RPS10 RPS11 RPS12 RPS13 RPS14 RPS15A RPS16 RPS17 RPS18 RPS19 RPS2 RPS20 RPS21 RPS23 RPS24 RPS25 RPS26 RPS27 RPS27A RPS28 RPS3 RPS3A RPS4X RPS5 RPS6 RPS6KA1 RPS7 RPS8 RPS9 RPSA RPTOR RRAGD RRAS2 RRBP1 RRM1 RSL1D1 RSU1 RTCB RTN3 RTN4 RTRAF RUNDC3A RUVBL1 RUVBL2 S100A10 S100A11 S100A14 S100A16 S100A2 S100A6 SACM1L SAMM50 SAR1A SARNP SARS1 SART3 SBDS SBSN SCAMP3 SCARB2 SCCPDH SCD SCFD1 SCYL1 SCYL2 SDCBP SDHA SDR9C7 SEC11A SEC13 SEC22B SEC61A1 SEH1L SENP3 SEPTIN11 SEPTIN2 SEPTIN7 SEPTIN9 SERBP1 SERPINA12 SERPINA7 SERPINB1 SERPINB13 SERPINB5 SERPINB6 SERPINB7 SERPINB9 SERPINC1 SERPINH1 SET SF3A1 SF3A3 SF3B1 SF3B2 SF3B3 SF3B6 SFN SFPQ SFRP1 SFXN1 SFXN3 SGPL1 SH3BGRL3 SH3GL1 SHMT1 SHMT2 SHPK SIPA1 SKIC2 SKP1 SLAIN2 SLC11A2 SLC16A1 SLC16A3 SLC1A5 SLC25A1 SLC25A10 SLC25A11 SLC25A13 SLC25A17 SLC25A22 SLC25A24 SLC25A3 SLC25A4 SLC25A5 SLC25A6 SLC26A2 SLC27A4 SLC29A3 SLC2A1 SLC35F6 SLC3A2 SLC44A1 SLC44A2 SLC66A1 SLC7A5 SLK SMAD9 SMARCA4 SMARCA5 SMARCC2 SMC1A SMC2 SMC3 SMC4 SMCHD1 SMCR8 SMPD4 SNAP91 SND1 SNRNP200 SNRNP70 SNRPA SNRPA1 SNRPB SNRPD1 SNRPD2 SNRPD3 SNRPE SNTB2 SNX2 SNX3 SOD1 SOD2 SPIN1 SPIN2A SPIN4 SPINDOC SPNS1 SPRR1A SPRR1B SPRR2F SPRR2G SPTAN1 SPTBN1 SPTLC1 SPTLC2 SQOR SQSTM1 SRI SRM SRP14 SRP68 SRP9 SRPRA SRPRB SRR SRRT SRSF1 SRSF2 SRSF3 SRSF4 SRSF7 SRSF9 SSB SSBP1 SSR1 SSR3 SSR4 SSRP1 ST13 STAG1 STARD3 STAT1 STAT2 STAT3 STEAP3 STIM1 STIP1 STK24 STK35 STK38 STK38L STK39 STMN1 STOM STOML2 STRAP STS STT3A STT3B STUB1 STXBP3 SUB1 SUCLA2 SUGP2 SULT1A1 SUMO2 SUPT16H SURF4 SURF6 SYBU SYNCRIP SYNE2 SYPL1 TAB1 TAB2 TAB3 TAF15 TAF4 TAGLN2 TALDO1 TARDBP TARS1 TASOR TBCA TBK1 TBR1 TCIRG1 TCP1 TECR TELO2 TET2 TEX10 TEX264 TF TFAM TFRC TGFB1I1 TGM2 THBS1 THRAP3 THUMPD1 TIMM21 TIMM44 TIMM50 TKFC TKT TLN1 TM9SF2 TM9SF3 TM9SF4 TMBIM6 TMED10 TMED7 TMED9 TMEM109 TMEM165 TMEM167A TMEM214 TMEM259 TMEM33 TMEM43 TMEM97 TMOD3 TMPO TMX1 TNFAIP2 TNPO1 TNPO3 TNS3 TOLLIP TOMM22 TOMM40 TOP2A TOP2B TOR1AIP1 TOR1AIP2 TP53BP1 TPD52L2 TPI1 TPM1 TPM3 TPM4 TPP1 TPP2 TPR TPT1 TRA2B TRAF4 TRAM1 TRAP1 TRIM21 TRIM25 TRIM28 TRIP11 TRIP13 TRMT10C TRMT112 TRMT13 TRNT1 TRRAP TRUB2 TSFM TSG101 TSLIG3A TSLIG3B TSN TSPAN1 TSPAN14 TSPO TTC1 TTI1 TTR TUBA1A TUBA1C TUBA4A TUBB TUBB2A TUBB2B TUBB3 TUBB4A TUBB4B TUBB6 TUBB8 TUBG1 TUBGCP2 TUBGCP3 TUFM TWF1 TWF2 TXN TXNDC12 TXNDC17 TXNDC5 TXNL1 TXNRD1 TYMP U2AF2 UACA UAP1 UBA1 UBA2 UBAP2L UBE2I UBE2K UBE2L3 UBE2M UBE2N UBE2NL UBE2V1 UBQLN4 UBR4 UBTF UBXN1 UCHL1 UFL1 UFM1 UGDH UGP2 UMPS UNC45A UNC93B1 UPF1 UPP1 UQCR10 UQCRC1 UQCRC2 UQCRQ USO1 USP10 USP14 USP15 USP40 USP5 USP9X UTP18 VAC14 VAPA VARS1 VAT1 VAV2 VCL VCP VDAC1 VDAC2 VDAC3 VIM VKORC1 VKORC1L1 VPS13C VPS26A VPS26C VPS29 VPS35 VPS4B VPS52 VRK2 VTN WARS1 WASHC5 WDPCP WDR1 WDR18 WDR3 WDR37 WDR41 WDR5 WDR77 WWP1 XDH XIRP1 XIRP2 XPNPEP1 XPO1 XPO4 XPO5 XPO7 XPOT XRCC1 XRCC5 XRCC6 XRN2 YARS1 YARS2 YBX1 YBX3 YME1L1 YOD1 YWHAB YWHAE YWHAG YWHAH YWHAQ YWHAZ ZBTB24 ZC3H12C ZDHHC13 ZER1 ZNF207 ZNF326 ZW10 ZWILCH ZYG11B
